Paper: PMC13513472
Gene lists read by software from the paper's tables and supplementary files (Rummagene). Names were converted to human gene symbols, whatever the organism studied; row order is not kept.

Column: v1.xml-Table_1-Gene_Locus
Genes (16): CHD7, COL1A1, DMD, FLNC, GALNS, GUSB, HGSNAT, IDS, JAG1, KMT2D, MMUT, MYBPC3, PLEC, PPP1CB, SHOC2, TNXB
